Paper: PMC3231768
Source: Rummagene, which extracts columns of genes from supplementary tables. Genes are given as human symbols even where the study used another organism, and not in the table's order.

Column: 1752-0509-5-139-S1.XLS-Sheet1-Unnamed_1
Caption: filtered data set were used for the selection of significantly modulated DEGs. In total **1**  Additional file 1DEGs of TCDD-exposed HepG2. Expression data (log2 ratios) of the 1,048 differentially expressed genes of TCDD-exposed HepG2. Statistical significance (p value < 0.05) is indicated  Click here for file
Genes (958): GLYCTK RCL1 ANO10 NPM2 UBASH3B TMX4 ITIH2 NLK CCN2 PPP1R16A NDUFAB1 FBXO25 CHST15 TRPV2 FCHSD2 MAP1LC3B SESN3 LITAF CBS PDP2 SASH1 CPNE2 ITPK1 CCR6 NBL1 TCIRG1 SFXN3 PLEKHM1 LGALS1 RGS10 SLC44A3 IQGAP1 SRM EPS8L2 POLR3E HLA-B RNF145 GSTA1 HAMP CCR7 OIP5 LRRC25 LGALS2 TAX1BP3 FSTL3 ADH4 EGR1 HNF1B IRS1 ITPKA SDHAF3 MID1IP1 GLS HADH IRF1 RRAS SECTM1 UBR5 TAB3 AKR1B10 TMEM140 ELOVL6 ZNF30 ZFP69B ELF4 MAL2 ATPAF1 NHERF2 PGF CCND1 H4C8 FKBP14 IFNLR1 SGK1 SLC25A33 SNAI2 P4HA1 SLC6A6 ACSL6 IRF9 POGLUT2 SPATA2L LIN28B ROBO1 IVNS1ABP GCLM GALR2 PPARGC1A BIRC3 DDIT4 MIXL1 SOX4 SCLY IDH2 PDGFRB GDA CDC42EP5 DUS4L IGFBP3 APOBEC3G RHOBTB1 UPF3B RPF2 SYNGR3 PITPNM1 TP53I3 SLCO4C1 ACSM5 PHYH STX18 FAN1 UBALD2 OTUB2 UEVLD APOBEC3B NOC3L PIM3 SDCBP ARSG SP100 A4GALT RPL27A AMBP AGPAT3 NOS3 S100A11 FMOD SMIM3 ANKRD13C SERGEF H3C4 LOXL2 TFPI MOCOS CDC14B PXYLP1 PRPF39 CENPF OSGIN1 ATP6V0E1 TPRA1 MAOA TAF5 ZNF711 BICC1 DLX2 GSE1 MMP1 CCN1 ASPNAT EPS8 GSTO2 PNPT1 KRT37 HBEGF STAP2 NMI ZNF652 TRAM2 CDH17 ABTB3 PKP4 BMF METTL21A PHYHD1 PARP9 FXYD2 ABCA5 FUT6 RPS6KA3 PEG10 C1S PYCARD DCDC2 TAFA4 NOTUM PCK1 TRAP1 ZNF248 ANKRD13A FREM1 JUN PDLIM2 RGMB UBE3D GSTM3 LAMB2 BCL3 GATA6 IFI27 GLDN RRP15 RRS1 ALPK2 MYOF CDK17 TXNRD1 DAB2 RND3 ALDH3A1 PPRC1 TMEM97 GPER1 AKR1B1 H2BC5 KLKB1 PSAT1 KAT2B GNL3 CAPG ALDH2 ZNF185 XPO4 SERPINA3 IPO5 MX2 FADS1 TLE1 IL10RB COLEC12 PDE9A EML4 VRK3 ABCG2 FGB FGD6 AGR2 SLC3A2 EMP3 PHLDB2 CDK2AP2 MAP4K3 HKDC1 SLC38A11 MRPL50 SLC35F2 KLF6 TIMP2 SCMH1 LIF RGS3 DNASE1L3 CHST9 ADRA1D HSPB8 TARBP1 C20orf204 TOMM20 NQO1 CEMIP AIFM2 SDK1 MATN3 DDC KLHL23 SEZ6L2 UTP15 IFI6 SASS6 INHBB FLOT2 VWA1 LILRB1 APOC1 ETV4 RABAC1 DNAJB1 SPATA20 ICOSLG MT1G HTATSF1 H2AC8 ATAD2B HELZ DPP4 ZBTB4 IL1R2 DKK1 EPRS1 NFKBIA PLLP STAT6 LRG1 MRTO4 CPT1A SPRY4 GSN ID3 CAPN1 DSTN NQO2 ARRB1 FST FGFR1 CTPS1 CYB5R2 PMAIP1 NPEPPS ADM KIF14 RTL8C RAVER2 KCNJ10 MRPL19 TNFRSF11A CMTM3 TRIM21 AMPD3 TNFAIP2 PSPH TRIM24 SRXN1 ELF3 HNRNPA3 SLC6A14 FAM20A AGXT SLC39A4 AHRR ZNF385B TMEM168 MBL2 ENPP1 LUM HSPA13 DSCC1 SAMD9 GSTM4 EPB41L2 GDPD5 CENPB FOCAD EPHA2 SPTLC3 ABCA1 CTH ERP27 CADPS2 SATB2 MOGAT3 GABARAPL1 NCOA3 HNF4G POR ARL4D NEU4 PPM1K CCDC86 NR0B2 BMP4 CYTH1 ANXA4 CEBPA RHOC TXNDC16 CIB1 GCKR LARS1 TSKU CDK5RAP2 BIK AGPAT2 NRP1 CDC50A NR3C1 SLC7A11 GADD45B PCSK9 CORO1B SHPRH IL32 KIF15 MTARC2 NUPR1 PLSCR4 POU2AF1 TBX3 HLTF HAL GNAI1 YPEL5 GALM CASQ2 CD36 EPDR1 DDAH1 TGFBI SCGN QPCT GAS2 FILIP1L IER5L ACER3 DDX21 IFI30 NEK3 PCOLCE2 CDA CIDEB DGKA NTN4 GTPBP4 RALB DBF4 SH2D4A CDX2 SMPDL3A HECTD3 NUF2 PARP14 PAK1IP1 ZBTB38 SEC14L4 CTNNA1 LPCAT2 VAMP8 HMOX1 ACSL3 COL2A1 CYP19A1 SERPINA7 PDE4D CENPV PRKAB2 ANTXR1 KCNE3 DUSP6 CD109 SLC44A1 APOE ITPR1 SUSD1 GMDS CSTA MANBA PCSK5 CYP1A2 KDM2B DYNLT1 DOK4 GRB7 ASB9 ARPC1B LRPPRC HMGCS1 LRP6 FOXN3 OAS3 SLC7A5 HMG20B LMO7 VSNL1 GAD1 SAA4 DCBLD1 SHMT2 GCOM1 OPTN AKR1D1 PTGDR2 SUN2 HSD17B2 MCUB DFFB CTDSPL XPOT MAT1A DMXL2 RIOK1 VRK1 BRIX1 CYP3A7 UBD PFKL MAOB BLTP3A PTPRM MTHFD2 RABGGTB ACACA MLPH PGAP1 RIPK4 ANXA11 SLC37A2 ALDH1B1 RFC3 SLC51B PLA2G2A MGST2 COTL1 ECT2 WNT11 SLC23A2 KCTD1 ABCC3 ZNF423 GAL3ST1 MVP SLC26A3 SCNN1A PIF1 COMP TTYH3 WASHC4 NDUFV1 GBP2 MEF2A EPS8L3 FAM234B CPEB3 PDE7A SMAP2 BST2 ADGRL2 BAAT LGALS3 SOAT2 NAV2 LRRIQ3 H1-2 IL1R1 CREB3L3 STYX CD63 CYBA HES1 LRP11 ELOVL1 INTU DHX33 OPN3 TNFRSF14 TMC6 ALDH1A1 TIPIN PLP1 ROR1 ACTR3B CRLF1 GOT1 POLR3G LEAP2 LYAR ACADVL TMEM41A DIP2B STARD13 DAO SMAD7 SNX5 TYW3 WDR75 TRIB1 MYL5 RNF166 PHF10 KDM7A DOK6 GPT2 SPP1 CYP1B1 MBP CYP24A1 PLAU TMEM139 U2SURP CYP2W1 KRTAP3-1 BCAT1 GALNT2 DLG1 WDR12 TPBG RAPGEF5 FNIP2 CLMN AQP3 GALNT6 IER3 TSPAN8 NET1 NR1H4 MUC13 LMO4 STXBP2 TRAPPC1 ABCB1 PHGDH MAML2 IL6ST RARRES2 SLC38A4 ORMDL2 EIF3J RGS20 MAP1B WDR35 HSPA12A ZFP36L2 NANOS1 IGFBP7 SERPINE1 MTTP GPRC5C URB2 ODC1 NPNT DKC1 GRK5 JUP TMEFF1 STC2 PC ANKRD12 LCN12 FAM89A ASB2 IFI27L2 EXOSC8 LYN MICU3 TET1 NEURL2 SIRT7 TBC1D8 STBD1 MAP4K4 SPSB1 RHBDD2 OTOR EEF1A2 FAM117A DUSP10 SULT2A1 HOMER1 CD47 TMBIM6 LPGAT1 TANC1 MIA2 LGALS8 HSDL2 SH2B3 HSPA1A SQOR ATOH8 CEBPG PAQR9 TGFB1I1 SLC25A24 FBXO2 SPRY1 PINK1 SLC43A1 TMEM178A CGNL1 GLA ITGAL CD7 NR5A2 SLC2A8 JUND EXOC7 CYB561D2 PNRC2 DLK1 AADAT NEDD9 TUBE1 CYB5A ATP8A1 EEF1AKMT2 DLK2 CYP1A1 PROCR RETSAT DMKN ZBTB1 TRPV4 DUSP9 PLD1 LOX MTHFD1L ATP6V0E2 LRP5 ZCCHC2 MGST1 PLA2G12B LIPC PPCDC VAT1 TSPAN7 ASRGL1 ADCY9 CRIP1 ACSL5 IARS1 ASAP2 MAPK6 CTSA GCAT PIEZO2 CHI3L1 TUBA1A DIPK1B TMEM156 RAP2B EMP2 CTSC RCN2 GBP3 SPRED1 GGH ATAD2 COBLL1 AGTR1 GRPEL2 HNRNPH3 CDKN1A ZFP36 VCAN ASPSCR1 F11 SLC3A1 ZIC2 MTFR1 SLC25A30 STK39 KRAS ANPEP ABHD6 CSRP1 RAD18 SEC11C DHRS7 LRRC8D CA12 OAS2 EHD4 ATP11A AMN1 LMCD1 PABPC1L NAGK TMEM37 FABP1 ARG2 KBTBD6 CDCA7 MXRA7 TUBB1 MTHFD2L INHBE VIPR1 GLTPD2 UCK2 SH3D19 TRIB3 PCK2 ADAT2 ATP7B MAP3K8 SPINK1 BPIFB2 LPXN CPVL RXRA NKD2 LYRM7 TNNC1 POLD4 RPGRIP1L DEPDC1B CTSS GALNT10 SERTAD2 PDP1 SLC16A7 FAH IFNGR1 SOCS2 ATP6V0D1 ALMS1 DDIT3 MR1 NUP35 HOXD1 ACADSB NUAK1 CLDN6 SAMD4A ATXN1 ALAS1 ALDH8A1 SLF1 BAMBI PKD2 PPM1H CEP83 SERPINB2 ENPP2 TUBB2B SOWAHC PPAT SKP2 RBBP8 SULT1A2 FAM110B SLC2A3 MAF ID2 TBC1D31 PIK3CB CAVIN2 WNT6 HHAT SLC17A2 CLIC3 FOXA3 UTRN MXRA8 HLF EEF1E1 GLDC QSOX1 PTGR1 STX4 LAMB1 WDSUB1 ABLIM3 ZBTB35 GATM PMS1 CASD1 UGT2B4 TRMT11 JUNB COLGALT2 KLHL2 LIM2 IGFBP4 SEPHS2 TNS3 DUSP5 SCN1A SERPING1 PFKP AZGP1 DCP2 PRR15 CCNJL ELP1 SKAP2 C5AR1 SLC16A6 CYP3A5 SERINC2 SESN1 DEPDC1 NID1 ASNS PAQR3 PNN DAAM2 CRY1 ARG1 SLC66A3 PCYOX1L TAF1A SEMA3G ATP2B1 LPAR6 ELOVL2 LCN10 LOXL3 ETFB CRYL1 HSPA4L ITGA10 MAFF JAG1 NKAIN1 SLC22A3 BLVRB G6PC1 SORL1 SPIN3 KBTBD8 SOS1 SH3RF1 CDR2 DEGS1 VIL1 TNFRSF12A WDHD1 SPIRE2 PDGFRL SLC7A1 APOL1 MOAP1 COQ3 CEBPD ASPHD1 DNASE1L1 AFP CD9 HMGCR DGAT2 RAMP1 RFXAP PRAG1 BOK C2 EVPL UCP2 SERBP1 PSD3 SRFBP1 SLC12A7 HLA-E STRBP ZFAND1 RNASE4 IMPACT SLC22A15 RAP1GAP DNAH5 C1RL SLC16A10 RGL1 DRAM1 PPP6R2 SLC2A11 HOOK1 STIL GCNT3 IRX3 MARS2 RHOBTB3 PTPRJ TNFSF4 OAS1 TRIM15 SH3BGRL3 CTHRC1 KHNYN RIN2 TMEM123 MATCAP2 MND1 PLAAT3 TRADD ABHD2 CYB5R3 SLC1A2 MRAS RNF138
